Paper: PMC12186482
Gene lists read by software from the paper's tables and supplementary files (Rummagene). Names were converted to human gene symbols, whatever the organism studied; row order is not kept.

Column: ja5c06136_si_001.pdf-46-O22
Genes (11): C12orf57 C2 C3 C4A C5 C6 C7 C9 PLAC8 SUPT20H TBL1XR1

Column: ja5c06136_si_001.pdf-46-C71
Genes (12): C12orf57 C2 C3 C4A C5 C6 C7 C9 NUCLEOLIN POLR3G SUPT20H TBL1XR1

Column: ja5c06136_si_001.pdf-47-O11
Genes (8): C12orf57 C2 C3 C4A C5 C6 C7 C9

Column: ja5c06136_si_001.pdf-51-C2
Genes (6): C2 C3 C4A C5 C6 C7
